Paper: PMC6326860
Source: Rummagene, which extracts columns of genes from supplementary tables. Genes are given as human symbols even where the study used another organism, and not in the table's order.

Column: v1.xml-Table_1-Genes
Genes (5): GAPDH MMP9 SP7 TNFRSF11B TNFSF11
